Paper: PMC5473982
Gene lists read by software from the paper's tables and supplementary files (Rummagene). Names were converted to human gene symbols, whatever the organism studied; row order is not kept.

Column: 13567_2017_439_MOESM1_ESM.xls-Additional_file_1-Additional_file_1_List_of_primers_used_in_quantitative_RT_PCR_in_the_study
Caption: Reagent (MRC) for parallel isolation of RNA and proteins. Upon addition of 4-bromoanisole and **1**  Additional file 1. List of primers used in quantitative RT PCR in the study
Genes (25): LYG2, LRP1, LYZ, SERPINB1, CTSL, LRPAP1, HSPA1A, MMP9, FTH1, LGALS1, CTSG, ERAP1, CALR, GDA, LTA4H, SOD1, HSP90B1, CTSC, FN1, LECT2, MECR, F13A1, PPIB, ANXA2, MPO

Column: 13567_2017_439_MOESM7_ESM.xlsx-Additional_file_7-Additional_file_7_Expression_of_selected_genes_at_RNA_level_determined_by_quantitative_RT_PCR
Caption: Finally we verified the expression of 3**7**  Additional file 7. Expression of selected genes at RNA level determined by quantitative RT PCR
Genes (22): SERPINB1, FN1, LECT2, F13A1, GDA, SOD1, MECR, LTA4H, HSPA1A, CTSG, LGALS1, LYZ, ANXA2, FTH1, MMP9, LYG2, LRPAP1, CTSL, CALR, ERAP1, CTSC, HSP90B1

Column: 13567_2017_Article_439.nxml--Gene_ID
Caption: GAL1, CTSB, CTSC, RSFR, SOD1, LECT2, LY86 and FTH, all with antibacterial functions (Table **5**)  Proteins of increased or decreased abundance in macrophages in response to S. Enteritidis infectionMRP126CATHL1RSFRMECRGAL1SOD1LECT2LY86RPL9HADHBCTSBMGST1STX7RAB7ATuba3aFTHH2A4CTSCCATHL2CALRVDAC2MYL6ERAP1LDHAALDOCPPIBRBMXNDUFA4FNBP1FAM107STMN1GLOD4OLA1
Genes (26): FNBP1, OLA1, GLOD4, CALR, MECR, RPL9, ERAP1, HADHB, LECT2, PPIB, SOD1, RBMX, CTSC, FTH1, STMN1, COXFA4, LY86, MYL6, CTSB, MGST1, VDAC2, LGALS1, STX7, RAB7A, ALDOC, LDHA
